Source: Rummagene, which extracts columns of genes from supplementary tables. Genes are given as human symbols even where the study used another organism, and not in the table's order.

Genes (6): CRP, IL10, IL17A, IL6, NAAA, PCLAF
Column: main.nxml--Unnamed_0
Caption: = 0.410, P < .01. No correlations were tested between IL-17A and other cytokines (**Table 3**)  The spearman correlation coefficients of six cytokines in patients with fever and thrombocytopeniaIL-6IL-10IL-12/23P40IL-17AIFN-γPAFPLTMPVPDWCRPPCT

Paper: PMC7124278
